Paper: PMC9173973 (part 1 of 2)
Source: Rummagene, which extracts columns of genes from supplementary tables. Genes are given as human symbols even where the study used another organism, and not in the table's order.

Column: 12885_2022_Article_9690.nxml--Protein; 12885_2022_9690_MOESM1_ESM.docx-1-Gene; 12885_2022_9690_MOESM1_ESM.docx-5-Protein_name
Caption: the best docking scores, which explains the strong binding affinity with receptor proteins (Table **3**)  Molecular docking of JQ1 and GSK2801 against downregulated proteinsJQ1PTPRCMUC19KCNB1TAGLNKISS1
Genes (5): MUC19, KCNB1, TAGLN, KISS1, PTPRC

Column: 12885_2022_9690_MOESM3_ESM.xlsx-MDA-MB-231-Supplementary_Material_S3_File
Caption: each treatment/treatment combination and within each TNBC cell line are provided as supplementary material S**3**  Additionalfile 3: S3 file. Differentially expressed genes (DEGs). DEGs observed from three TNBC cell lines. The DEGSare separated as upregulated and downregulated genes based on the log2 foldchange and p-values. Available at https://doi.org/10.7910/DVN/0SI5AB
Genes (368): ATP2B4, DCXR, KCNMB4, SYT11, PBX1, MUC1, PLEC, NPAS1, PIGZ, NPIPA7, SGPP2, HSPG2, H4C15, TUBB3, TBC1D16, SEMA6C, NME3, MT1X, DACT3, FGD4, ZNF497, EEIG1, TIMP4, SNX29, DUSP6, ADAMTS7, RAB3A, MIDN, TMEM86A, GPC5, PCYOX1, H2AC6, GAS6, DNM3, CRAT, MAMDC2, TXNIP, SCN9A, NRXN3, RCAN2, SLC16A12, SMIM14, GPC6, MXD4, SPATA2L, FNDC4, TTLL1, BSN, SPIRE2, OLFML2A, PEG10, PLXNA3, CXADR, NR4A1, ARRDC4, CALCR, HTRA1, TTC3, SLC27A1, VIPR1, SCEL, CNFN, ANO8, HSD11B1L, ARMH4, CASTOR2, ITGB3, YPEL1, EFR3B, NDRG1, C13orf42, ERBB4, CYP2U1, EML1, DDIT4L, CACFD1, IRX5, DENND6B, MAPK8IP3, RECK, TBC1D8, TNFRSF19, TUBA1A, MAP2, FAM234A, SIRT4, TSPAN13, TESK2, ABHD12B, TP53INP1, HES2, UNC5B, ABCA7, MT-ND5, MMP24OS, LZTS3, PNRC1, HCFC1R1, PLSCR4, MAFA, MMP15, ERMAP, CLIC3, CDK3, VWA1, MAP1A, VSTM2L, CDKN1A, PLA2G15, ID2, CRIP2, FUCA1, NPIPB6, HID1, DDAH2, GDPD5, IL18, MEGF8, VSIR, CRISPLD2, MAGED4, GSN, ACAD10, AGRN, LRRC24, DPYSL2, ITGA3, ULK1, BTD, HCN2, OPLAH, MT-ND6, FAM222A, DPP4, ARSD, PLD3, APLP1, HES7, PLCD1, VASH1, BBLN, RHBDF1, FLVCR2, SLC25A42, ARHGAP20, THBS3, DECR2, JUP, LHX6, PHETA1, MRC2, TRNP1, PBXIP1, ZNF837, CERCAM, CLU, THAP8, PRSS35, IFITM10, PLEKHB1, CDH24, L1CAM, PLCD3, DISP2, KIFC2, DLL4, BAIAP3, HHLA1, TNXB, ZFP36, ABCA3, AQP3, PLD1, TMOD1, CPA4, FCGBP, GM2A, H2BC5, CKMT1B, COL4A4, ALDH3B1, VWA7, ADAMTSL4, IRF7, SOX4, RPS6KA2, EPOR, G6PD, SULT1A3, WDR31, RETREG1, SLC1A1, RNF128, RGL1, LDLRAD2, RRAS, CD59, SUSD2, ZNF610, LIPH, MICALL2, SSBP2, CLSTN3, GGN, PAPLN, C1QL1, STON1, PDK4, EXOC6B, LRRC73, MMP11, CDK5R2, TMOD2, HMGCLL1, S100A6, CYBRD1, TRAPPC6A, NIPSNAP1, SLC29A4, SLFN5, MELTF, PCSK5, PPM1J, CCDC85B, DPYSL3, SLC67A1, PIP5KL1, RIMBP3B, TCP11L2, CCN2, NATD1, FTL, EHD2, GAREM1, ATL1, MIMS2, ITGA1, ADAMTSL5, COL4A5, SLC6A8, GPC1, RAB40B, REEP6, ROPN1L, MAPT, KCNC3, FSCN2, JAG2, TAF12, ALOX5, PIGY, ANGPTL4, LTK, EDA, ABCA2, AKR1C3, HEG1, AHNAK, NEBL, GCHFR, EBF4, TSPAN7, LAMB2, ZER1, MYO1D, PCBP3, PITPNM3, SLC45A1, NDRG4, EPHX1, CDS1, C1RL, IDUA, DGKQ, MT-CYB, ADAMTS15, HPGD, ESPN, TPPP, TP53INP2, RALGPS1, NPTXR, SMPD1, MT-CO1, NANOS1, SLC40A1, FGFR3, ZDHHC11B, SLC66A3, RORB, PIK3C2B, MAL2, TMEM191C, YPEL2, ATP8A1, KCNN3, LAMA5, FAM8A1, AJM1, YPEL3, LYRM9, IZUMO4, CADM2, MATN2, CCDC85A, CLIP2, CALCOCO1, LHPP, SCNN1A, COL18A1, ID1, ABCC3, NRG2, HS6ST3, CFAP70, SERPINI1, HLA-DMB, PPM1L, BPHL, DYRK1B, RSPH3, PPL, SOD3, VGLL3, AGR2, PNMA2, IQUB, ARSA, SLC25A1, SORBS1, CXCR5, PGAP3, PNPLA2, VASN, ABLIM2, GLCCI1, LAMA3, CAPN5, MYORG, FAM89B, RAB26, MFGE8, ENTPD3, ALDOC, TIMP2, CASTOR1, NAALADL2, PEDS1-UBE2V1, TMEM8B, NUTM2D, ABCA5, CPE, GLIPR2, ABHD4, KLHL5, SDC2, SESN3, ENDOD1, AHNAK2, TM7SF2, TBC1D3F, MEGF9, CRACR2B, PTGFR, ENTREP1, CRY2, KRT19, KLHL24

Column: 12885_2022_9690_MOESM3_ESM.xlsx-MDA-MB-231-Unnamed_1
Genes (210): TIMCC, E2F8, ZNF532, SAMSN1, KCNH1, RIMS2, MUSK, SP140, SERPINB2, BATF3, RBPMS2, GBP1, RASSF2, PHACTR1, APOBEC3B, PTGFRN, CDC25A, ASPNAT, TM4SF19, TOX, FGF5, GDF15, CTSS, PAPPA2, LOXL3, HNF4G, FOXA3, ST6GALNAC5, ROBO4, KCNQ3, TMC7, PTPRR, TFAP4, TLR3, RAB15, NRROS, PDE1C, TNC, TNFAIP3, IL6, POLR3G, IL12A, CDC45, HAS2, FAM167A, KBTBD11, CPA3, PIK3AP1, HTR1D, CA2, RRM2, CILK1, NLRP3, GFRA1, ANP32E, MYO7B, CLIC6, SEMA3A, RGS7, DAW1, WNT10B, KYNU, RASGRF1, FBP1, CRPPA, SOX21, BEST3, IFRD2, OAS3, TMEM236, IL7R, FAT3, IFI44, CLEC2B, QTRT1, PTPN22, PTGES3L-AARSD1, KRTAP2-3, GPR68, CYP24A1, TAGLN, GJC1, GRIK4, DEF6, SPOCD1, SYT16, CCDC190, CDK15, ITPKB, MLKL, ATP8A2, MFSD2A, CKMT1A, TRAF1, SLC26A7, GABRG1, MKX, CSNK2B, GALNT3, IL11, TNFSF18, POLR1H, RAET1E, VSTM1, ZBTB2, USP18, SLC43A3, VXN, DUSP2, ANXA10, EVI2A, NALCN, GTF3C6, ESM1, CDH10, CSF2, SHISA3, OASL, MYCT1, BRIX1, KANSL1, TIGD7, DGKG, B3GALT5, E2F2, MEX3A, AGMAT, AOX1, SLAMF7, CD83, VEPH1, NINJ2, PLCB4, CXCL8, RUMY1, ARTN, MYPN, MESP1, NEK11, FBXL13, IL18R1, NAV3, SACK1B, CALB2, HOXC8, MTBP, LETM2, ADA, CXCL2, ABCC9, KISS1, HOXB9, DDN, NDUFC2-KCTD14, SEMA6B, C3AR1, ADAMTS6, RCSD1, OXCT1, MRM1, LPXN, FANCD2, GAL, SEMA3D, POU2F2, IL1B, SLC16A6, TMEM154, SPC25, CDH19, LIN9, NFATC2, SPTBN2, FGF1, ARSL, SFXN2, FST, MVB12B, KCNK2, NRK, LYPD6B, TESMIN, AEN, FAM24B, MPP4, RELN, SULT1A4, AIM2, ZNF618, CHRNA1, IL27RA, DMBT1, NFATC1, TFR2, SORCS3, SH2D5, HOXC5, INSYN2B, KCNQ4, SLC15A3, LRATD1, SPDEF, CST7, IL1A, LY6K, P2RY1, MYO5B, SUGCT, LAMC2, RAB3IL1

Column: 12885_2022_9690_MOESM3_ESM.xlsx-MDA-MB-231-Unnamed_4
Genes (817): TTLL1, TTC3, RPS6KA2, RAB3A, PGBD5, DNAL4, BNIP3L, SLC37A2, GOLGA6L10, H2AC19, SYP, ADSS1, TIMP2, AHNAK2, MT-CO1, MMP28, BTBD2, ALDH3B1, ING4, ADAMTSL4, SGPP2, CDH24, CBLB, TSPAN31, S100A6, GGN, PLEKHB1, EDA, TST, PLBD2, FGD4, TP53INP2, SOX4, NEBL, LVRN, CDKN1A, SLFN5, NME3, FAM114A1, CDK18, CRISPLD2, HMGCLL1, GPC1, PDPN, ADAMTSL5, SLC27A1, NLRC3, H4C14, GPC6, LEPR, CCDC159, FCGBP, ARSA, CASTOR2, COL6A1, ZC3H10, SIRT4, NDRG4, MAN2B2, AQP3, PDCD4, CACNA2D4, UNC5B, EFCAB12, DNM1, PKDREJ, PLSCR4, GPAT4, BCKDHA, L1CAM, MORN5, MT-CYB, DDAH2, GDPD5, SCEL, ARVCF, PTPRA, TXNIP, BMF, NAGA, IRF7, EML1, EXOC6B, SLC45A1, TM7SF2, PGM2L1, HS6ST3, NDRG1, CRY2, SELENOM, ZBTB4, LRRC24, DRAP1, ZFHX2, MEGF9, ANXA5, ROPN1L, IDUA, EPAS1, UCHL1, ABHD12B, VAT1, MAPK8IP1, BPHL, ZDHHC11, MT-ND4L, SCAMP4, MIB2, GUCY2C, CLU, SH3PXD2B, MAGED4, ZFYVE28, CKMT1B, CGNL1, POMT1, HLA-E, SESN3, BBS1, TPP1, ATRN, SH2D3C, MT-ND6, EEIG1, RETREG3, MAN1C1, PIK3C2B, MT-CO2, MPND, LAMA5, PPP1R12B, FGFR3, PTPRM, HHAT, STUB1, MAP1LC3B2, PLCE1, GAREM1, F11R, LRP1, SEMA6A, ASMTL, MMP15, RNF150, MIMS2, GJA3, H4C8, SLC25A1, CRIP2, G6PD, HGSNAT, UNC119, TCP11L2, DGKQ, MVP, SGSH, TPCN1, ASAH1, JUND, DNM3, CNIH2, ZFPM1, HELZ2, PLCD1, PIP5K1C, ELOVL3, ABCA3, ULK1, CEP68, SLC2A11, CYP1A1, LARGE1, EFR3B, B4GALT1, AGRN, ZFYVE1, MAOA, PLD3, ADAMTS7, IFT140, HTT, TANGO2, MAPRE3, DENND6B, CLIP2, KLHDC1, H2BC21, MT-ND2, LAMA3, PEDS1-UBE2V1, H6PD, DUSP6, KLHL5, JUP, DAG1, PCMTD1, BCAM, HSD11B1L, SARAF, POLN, SPPL2B, ABCD2, PARM1, ZNF610, VWA5B2, CPT1C, TSPAN15, MAP1A, KHK, ACSF2, ZC3H6, FILIP1L, ATP2B4, C2orf81, PLA2G6, RORB, MAP1LC3B, MXD4, SRD5A1, PGAP3, ZNF497, TRAPPC9, GLCCI1, PCYT2, SLC67A1, LDLRAD2, PAIP2B, PYGB, SBF1, HMGCL, DTX4, ERBB4, KRT19, PDK4, ARMCX3, DPYSL3, CCND1, NPIPA5, HES6, VASH1, FAM89B, CLBA1, TPPP, MT-ND1, MAP1LC3A, NPHP4, RNF141, TLR9, CREG1, MMP11, RIMBP3B, TSPAN13, CPE, AR, HMG20B, ESPN, APLP2, MANBA, ARSD, PPM1L, PHPT1, CDS1, HTRA1, INKA2, FKRP, CA14, CDK5R2, CAMK2D, HS6ST1, NANOS1, PLEC, RAB26, PIP5KL1, FLNC, THAP8, ACAP3, CEP170B, SLC6A8, MIDN, ANOS1, NRXN3, DNASE1L1, RNASET2, TMEM86A, MELTF, DISP2, ZNF837, FXYD3, CST3, RALGDS, FAM219B, CRAT, PTGFR, TOM1, ZNF385A, PITPNM3, GABARAPL1, HYAL2, DGCR2, COL4A5, LGALS3, ALOX5, MAL2, DBP, CTIF, PPL, SEMA6C, SOD3, LTK, DPP4, MAPK8IP3, DOP1B, ATOH8, RETSAT, TMEM120A, HEXIM1, RAB3D, TMEM191C, NPTXR, ENTPD3, PRKN, SSTR2, RTL5, AGR2, PRSS35, ATP8A1, SMPD1, TBC1D16, CARD9, NHERF2, SLC66A3, PDE4DIP, MICALL2, SLC7A7, DHRS7, ITPR1, ARHGAP20, NIPSNAP1, STON1, PNRC1, ABLIM2, ZCCHC24, S100A10, UNC13B, IRF6, GPR153, ADIRF, DCXR, CALCOCO1, DNAI3, CNNM4, PNMA2, C11orf65, CADM4, BEST1, OCEL1, HCN4, BSCL2, ABHD15, RASD2, ANGPTL4, FAM234A, RHPN1, PKD1, LRRC73, CD59, IQUB, CYBA, FAM222A, DYRK1B, LDAF1, PCYOX1, MYO1D, GSTT2B, TLN2, PAPLN, H2BC5, NEDD9, FOXQ1, CCDC69, GSTM3, KCNMB4, TBC1D8, TPRG1L, GNG7, SEMA3F, RECK, LIPH, AS3MT, PINK1, KCNN3, DGAT2, SCAMP2, SH3BGRL, MYOM1, FOXO1, HCFC1R1, MT-ND3, REEP6, SMIM14, ABTB1, ATP1B1, PRAF2, GRIK2, GRAMD2A, PCYOX1L, JAG2, PNMA1, PTGES, ZMIZ2, SLC40A1, IQCN, SERINC2, FSTL3, TCEANC, ALAD, IL18, TMOD1, TGOLN2, RAB40B, DGAT1, TMEM240, ZDHHC11B, GRINA, TNFRSF19, NEK9, SLC1A1, TMEM47, CXADR, LGMN, AHNAK, LAMB2, VWA1, AHCYL2, GPRC5A, NUTM2A, MSX2, RNF39, MAP2, TRNP1, ZSCAN23, FCGR1A, CPA4, PEG10, HES2, RGL3, TRADD, RHOB, CYBRD1, WFS1, ZDHHC24, CYB5A, CXCR5, MAFA, TPRN, AMN1, MGST3, HEXD, MEGF8, MYL12A, RALGPS1, MEF2C, ARC, CALCR, SCN9A, TUBB3, TLCD2, VSTM2L, RHBDD2, NEU1, SRD5A3, NATD1, APP, GDE1, ARRDC4, GPC5, RCAN2, STXBP1, LHPP, RRAS, ALPP, RMND1, NCAM2, RHBDF1, VIPR1, OPLAH, CHPF, SLC25A42, FOLR1, ZER1, TP53I3, HCN2, GCHFR, KIFC2, EFNA3, IRX2, MYORG, CERCAM, GALNT2, CYP39A1, SYNGR2, PIP5K1B, RNF128, MT-ATP8, AJM1, KCNC3, CD151, MAPT, SUSD6, PLOD2, GPR173, SPATA2L, DACT3, SLC2A13, BAMBI, NAALADL2, PDLIM1, DNAAF3, TXNRD1, ENDOD1, ABCC3, THEMIS2, PCSK5, SLC38A10, LYRM9, YPEL2, MUC1, MEGF6, WDR31, NTNG2, GM2A, CHPF2, TSC22D2, TESK2, KIAA0513, STOX1, TMSB4X, FTL, UXS1, NAAA, RETREG1, ARHGAP28, CBARP, FLVCR2, HPGD, BSN, VASN, TMEM25, CLIC3, TMEM187, PBXIP1, GP1BA, PAQR8, HDAC5, ICOSLG, MT-ATP6, REEP2, ZNF581, SSBP2, CEACAM19, LDHD, NR4A1, TMEM8B, RAB6B, GDF11, ASIC3, COL18A1, ATPAF2, ITGA1, RNASE4, ORAI3, ARL3, VGLL3, VTN, FBN1, TMEM150A, STX12, ARMC12, FTH1, MXI1, TMEM178A, CYFIP2, ARMH4, DEPTOR, AP3S2, ETFB, TRAPPC6A, CPNE7, BAIAP2, FGF18, HHLA1, IZUMO4, CYP2U1, TSPAN7, SHC2, ADAMTS15, SLC29A4, GNAI1, ERMAP, PBX1, GJC2, ABCA2, VWA7, C1RL, CRACR2B, IFITM10, DPYSL2, FKBP1B, CD47, EVC, CST2, GAS6, MYH9, HSPG2, RBM43, TMEM132A, TUFT1, FBXL2, ACAD10, DCAKD, SMIM29, CASTOR1, GPR155, PIEZO1, LAGE3, H2AC6, CCN2, TRIM62, SYNPO2, NUTM2D, TP53INP1, TUBB2B, TMEM134, CTSO, TUBA1A, NR4A3, KLHL35, HOMEZ, ATL1, GPT, C1QL1, CAPN5, SDC2, MMP1, ALDOC, WDR19, RETREG2, SORBS1, PSKH1, BTD, C13orf42, SCPEP1, IRX5, ID1, ALDH2, NOS2, MRC2, MROH1, CITED2, MAN1A1, TLR5, PLCD3, TMEM250, TMOD2, CLDN9, GSTT2, RABGAP1L, ID2, RTL8C, KLHL24, CNFN, CD68, ANO8, BBS2, BBLN, PLEKHH3, RASSF4, POFUT2, SYT11, MT1X, ALDH3A2, MT-ND5, GSN, CADM2, ADPRHL1, C11orf71, HBP1, GPX4, WBP1, PTGS1, PLPP1, ABHD4, PPARA, VPS8, MDGA1, EHD2, TSC2, YPEL1, METRNL, CAMK1G, SIAE, ARMCX2, MT-ND4, H1-2, GRN, CRYL1, TNXB, PLXNA3, PSAP, METTL25B, ITGA3, SUSD2, PNPLA2, BAIAP3, ZFP36, EPHX1, GXYLT2, PCBP3, PLCL1, FAM161B, ADARB1, TCAP, B3GAT3, FAM171A2, RALGAPA2, KCTD11, FNDC4, OLFML2A, PTPRS, DISP3, OPN3, PLD1, NRBP2, HID1, AKR1C3, PRKACB, SIPA1L2, NBEA, MFGE8, CD24, FAM8A1, SLC29A3, MAN1B1, CLSTN3, MATN2, SERPINI1, KIAA0319L, POLD4, CHCHD7, PIGZ, ABCA7, GABARAPL2, IL11RA, EBF4, PBLD, DECR2, RGL1, CYB5D2, GLIPR2, VPS39, VSIR, MCRIP1, SPSB3, PYROXD2, MGAT4B, ITGB3, ABCA5, NRG2, ID4, HLA-DMB, CACFD1, CTSD, PLA2G15, TAF12, ADAM15, DHRS12, SEL1L3, PPM1J, IFI6, NOTCH3, CLTCL1, EPPK1, ALDH1L2, GALNT10, FBXL20, SPACDR, PLPPR2, METRN, ZNF517, MAOB, CCDC85A, CCDC85B, MAP2K6, C6orf89, MMP24OS, ARHGAP4, SPIRE2, SERINC5, H4C15, EPOR, RSPH3, PHETA1, FAM117B, BMP8B, LZTS3, TACSTD2, YPEL3, ABAT, YPEL5, SNX29, MXRA7, ESYT1, APLP1, GNPTG, SPTAN1, TMEM242, ENTREP1

Column: 12885_2022_9690_MOESM3_ESM.xlsx-MDA-MB-231-Unnamed_5
Genes (763): BATF3, ZNF618, KIF22, CDCA5, MUSK, HDGF, RRM2, HES1, ANP32B, ERCC6L, HSPA6, PHC1, NHLRC2, RELN, GRPR, TNFAIP2, HOXD4, MNS1, MTMR2, ICAM1, KIF24, TTC32, SLC15A3, DLGAP5, CCDC190, NRG1, ARHGEF39, SPTBN2, INSC, ZNF532, HKDC1, CARD8, NME1, TESMIN, PAXIP1, TRIP13, IFI16, PAK1IP1, IL7R, CENPK, CA2, SYT1, SIX4, GPR3, SAMSN1, CIP2A, MTFP1, MDK, CENPH, HNF4G, POLA2, FOXM1, POU2F2, ESRP2, DDN, F13A1, TMEM117, KCNQ5, NEK11, CXCL8, CDH19, KNL1, NDC80, LYPD6B, HASPIN, PRKCH, EXOG, CDCA8, NPR3, FBP1, IL1B, SPDL1, EDN2, EREG, GALNT3, DNAJC22, ZNF165, POLR1H, BEND4, NEK3, SHMT2, PDZD2, OIP5, MMS22L, TIMM10, LIF, GAL, TMEM63A, GMFG, PKP3, VEPH1, TRMT10A, SKP2, ARSL, SPC24, MCM2, SFXN2, DDIAS, NSD2, HOXB3, SH3BP1, MLKL, GLIPR1, GINS1, LIMK2, NABP2, MEX3A, CLMP, TTLL11, NUDT17, CD83, CASP1, SLC52A3, GDF15, FEN1, XK, CHAC1, PCOLCE2, MMACHC, GAR1, PTPN22, RBL1, ADAMTS6, TFAP4, DDX39A, DMTN, RTKN, LY6K, ZNF860, PNN, RIN3, GPX8, SPDEF, EVA1A, ANP32E, RAB15, CDC25C, HRNR, KCNH1, HNRNPM, MGAT5B, SLC1A7, PADI1, RUMY2, WNT10B, BUB1B, DTYMK, HTR1D, MOB3B, IFIT1, TMPO, CENPE, MCM8, PIK3CG, CPED1, FAIM, SEMA3A, CDH10, GPR68, ZWINT, ST6GALNAC5, NGEF, DGKG, EIF2D, LAPTM5, FURIN, SKA1, ZBED1, FST, MYB, LIMD2, ARMCX4, FBXO5, COA6, MTFR2, CFP, KYNU, BORA, SORBS3, PRPF40B, TICRR, MDFIC, NRK, H2AC17, MCIDAS, DMBT1, ADA, CLEC2B, POLA1, GFRA1, DEPDC1B, MAGEA2, PRIM1, ARHGAP9, SLC26A7, PLCL2, ZFP37, SUV39H1, U2AF1L4, MESP1, ATAD3A, CDK15, IL27RA, WDR72, CGAS, RAP1GAP2, ERFE, ZNF689, TNC, OXCT1, DSCC1, RAD18, AP1M2, FBXL13, CENPA, SHCBP1, HMMR, MOK, FANCI, GTF2H2C_2, NEIL3, FAAP24, PRTFDC1, ZBTB2, MCM10, MRM1, TYMS, MAGOHB, TFR2, TBC1D31, CLCF1, INSYN2B, CDC7, KBTBD11, ARHGAP11A, SMCO4, KCNK12, ASPNAT, ZNF326, USP43, RFC4, SPAG5, MYO7B, CDCA2, CSNK2B, DRP2, FGF5, SYT16, CDC42EP5, FOXA3, PHACTR1, GSTM1, ALKBH8, ETV4, TNFSF12, RUMY1, SULT1A4, FGB, CCDC9B, KIF11, TLR1, HNRNPH3, RCSD1, ARNT2, CCNA1, PSRC1, HIRIP3, GSAP, COBLL1, NUF2, LPXN, SLC16A6, SEMA3D, MBNL3, BUB1, DBF4B, EVI2A, RTKN2, TACC3, ROBO3, WDHD1, MKI67, PTPRR, SPOCD1, ESM1, BNIP1, SFXN4, SASS6, MPZL3, ASPM, VSTM1, RUMY3, SGO1, FOXD3, LAMC2, ITPKB, LMNB1, IL7, MND1, CCNB2, EPCAM, CHRNA1, RACGAP1, TTF2, PBK, ACTG2, BRSK1, INCENP, RASSF2, ATAD5, FAT3, INAVA, CHD3, GCNT2, WDR62, TOX, MTBP, KRTAP2-3, RNF43, ODAD2, ENO3, PFAS, FIRRM, APOL3, COL9A2, SMC2, RAD51AP1, FGF1, MELK, CXCL2, SGO2, PLK1, SHISA3, ANO2, BEND3, CST7, FAM156B, EME1, CENPF, HSPBAP1, QRSL1, DUS4L, PPIF, CLIC6, DBNDD2, ERI2, SP140, NUP62CL, SLC43A3, GJC1, ADCY7, PKMYT1, MFSD2A, TLCD4-RWDD3, ADAT3, PLCB4, PAPPA2, RFC3, HOXC6, C1orf159, TMEM71, IFRD2, EXOSC8, KCNQ3, TRAF1, ZGRF1, H1-4, HOXC8, FANCG, WNT7B, EGF, NALCN, FAM24B, TONSL, TRIB3, H3C3, GTF3C6, PDE4D, LYAR, PLXNA2, MCM3, UHRF1, MRTO4, ATF4, CENPW, AURKA, DEPDC1, DOK3, NUSAP1, EEF1AKMT2, NMU, GNAO1, DNMT3A, NEK2, ARHGAP19, ESPL1, CEMP1, RAPGEF3, KIF15, CDC20, KIF18B, OASL, POLE2, LRRN4, DNAJC17, SMIM31, ZNF714, KRT34, MYO5C, HDGFL3, METTL4, PRC1, TMEM268, KIAA1755, CENPO, ABCC9, SCML2, NRROS, TOE1, GBP3, TRMT13, SH2D5, CSF3, CDCA7, NAV3, NFATC1, MKX, TMEM236, RBM14, PLEKHA4, MVB12B, PHF2, SKA3, SEMA6B, TLR6, PDE4B, GPR160, RIMS2, IGFN1, DNA2, TCOF1, KIF4A, DUSP2, PLEKHG4, EZH2, CCDC163, IL1A, MYCT1, IL11, KAZALD1, KISS1, CHST4, AMER1, TAGLN, SUN3, WNT3, MED12L, MYBL2, NMI, RASGRP1, STYK1, MIX23, ZBTB12, TOP2A, TAF1A, VEGFA, PLA2G4A, RGS3, KIFC1, AOX1, KIF18A, TROAP, RNLS, HMGB2, PIMREG, VRK1, PSTPIP2, CENPM, SAA1, MECOM, CALB2, CDT1, RAD54L, KIF20B, ACSL5, APBB1IP, ANKRD18B, PTBP2, RASGRF1, BRIX1, TUBE1, KCNQ4, CLIC5, PDLIM2, SPC25, CDC45, IQGAP3, GPM6B, TMC7, RUMY4, CRABP2, TMCO4, OAS3, C4BPB, PTGES3L, NINJ2, PIK3AP1, GABRG1, CYP24A1, MIS18A, POC1A, ZHX2, HOXB9, KNSTRN, RBM24, DOCK2, ACOX2, BHLHA15, TMEM138, TLR3, METAP1D, PHF19, MZT1, LYSMD1, CASP10, SAMD13, APOBEC3B, TIMCC, TRAF2, PTGS2, ROBO4, TET1, EVI2B, GINS2, AKAP19, MYPN, DNMT3B, XRCC4, CCDC59, SYCP2, CNTF, CD274, FBXO43, CNKSR2, WDR4, CTPS1, TAP2, B3GNT7, EIF4EBP3, TCHP, GTSE1, B3GALT5, OR2AG2, TNFAIP3, TDRD3, CKAP2L, RFWD3, MCM5, BRIP1, KLHL13, EPHX4, CHRFAM7A, CCDC34, CEP152, CT83, NCAPG2, BEST3, IL12A, TMEM154, SLC12A8, DCPS, CPAP, GRIK4, SHLD3, PIF1, ITGA10, TIGD7, IFI44, DENND2D, PKN3, FAM186B, XRCC2, CDCA3, POLR3G, DEF6, H4C1, FMN1, NCAPD3, IKZF3, SORCS3, ARHGAP11B, BRCA1, TSPAN1, FMNL1, EXOSC9, NDUFC2-KCTD14, ORC1, SACK1B, PTN, USP18, NLRP3, CBR3, ATP8A2, MPP4, MCTP1, NNMT, CDC25A, VXN, GBP1, PRDM5, HOXC5, IFRD1, HJURP, SCN2A, PRRX1, E2F8, KIF2C, UBE2C, PRR11, CHAF1A, DTX3, SOX21, NUPR1, LMX1B, UCN2, RBMX, FAM169A, NAGS, MISP, CCNB1, DBF4, SFMBT1, SERPINF2, LIG3, BIRC5, TTK, LIN9, AKAP12, RAET1E, TIPIN, POLQ, CSF2, ECT2, IL18R1, DENND1B, DTL, PLK4, C6orf141, C3AR1, KCNK2, NCAPH, TMEM184A, TTC39A, FANCD2, CDK1, TPX2, RRM1, ANLN, RNASEH2B, SGK1, CPA3, PTPRQ, SLC6A9, CEP55, P2RY1, MAPK13, NFATC2, TRIML2, FAM110A, LIPE, DIAPH3, HAS2, GALNT5, STAMBPL1, TRMU, TM4SF19, UBE2S, MYO19, DSCAM, DDB2, EXO1, ZNF827, LOXL3, BRCA2, TMX3, FAM167A, SLCO4A1, DFFB, AURKB, HROB, PSMC3IP, SERPINB2, AUNIP, PDE1C, PLBD1, ITGB2, IL6, HOOK1, SENP1, BLM, CILK1, PCLAF, LRRCC1, SACK1D, RTN4IP1, LETM2, UBE2T, NCAPG, ARTN, GPR19, CDC6, RBPMS2, ITGBL1, FLG, CHTF18, DGKE, CCNA2, SLAMF7, ANO7, MAD2L1, DAW1, POLD3, FASTKD1, KIF20A, SH3TC1, KIF23, CRPPA, WDR76, GLYCTK, RAD51D, LAT2, TNFSF18, CNTRL, FLVCR1, CSGALNACT1, MATN3, KIF14, CENPQ, AEN, NUCB2, DCLRE1A, AGMAT, GABPB2, CIT, PRDM11, RAB3IL1, ADM2, AIM2, QTRT2, CYBB, UROD, TOPBP1, E2F2, LTV1, PTGFRN, NFATC4, RAD51, PTGES3L-AARSD1, LRRIQ1, RHOJ, CTSS, NKX3-2, CDKL1

Column: 12885_2022_9690_MOESM3_ESM.xlsx-HCC-1806-JQ1
Genes (444): RFX3, TMEM255A, PCP4L1, TTC3, KCNN2, MAN1C1, HSD17B1, ART5, MANBA, KCNK13, PLAGL1, RIMBP3, MGAT4A, SLC30A4, BICDL2, KHDRBS3, PALM2AKAP2, SLC66A3, WNT6, ACSL1, RALGPS1, ABCB1, NR5A2, MEGF6, ADIRF, SLC25A27, PNPLA2, TXNIP, KLHL24, LDHD, MYO1D, JUND, DPYSL3, FEZ1, TNFAIP2, DLX3, EPPK1, CDK5R2, GATA6, C1orf226, ZNF804A, TP53INP1, MEF2C, H1-0, CSMD2, FOXD1, NPTXR, ABLIM2, SLC30A3, GSTZ1, GAB3, BASP1, ZCCHC24, LAMP3, ID4, H3C2, IQCN, CPE, ROPN1L, NOS1AP, HEXD, H3C15, ADAMTS7, BMF, ARMH4, ANKRD20A1, VWA5B2, RAB26, CYS1, GNG7, TKFC, TRAPPC6A, RASD2, CALCOCO1, HID1, MAP1B, PDLIM3, SLC17A7, H4C12, TENM3, GATM, SLFN11, GOLGA8B, SKIDA1, CRYL1, IL15, EEIG2, PDGFD, ZNF76, PTPN6, MAK, PLD3, H2BC5, PBXIP1, PCSK5, ARSA, SESN3, KCNS3, XKR5, AK7, PCDH7, PRKD1, L1CAM, H4C15, MAN1A1, ORAI3, P2RY6, NRGN, H2AC11, ENPP1, RPS6KA2, PARM1, H4C14, CYP2U1, CORO7-PAM16, LARGE1, EML6, WNT4, LRRC73, SMIM14, H4C16, H2AC19, FGF18, KIF5C, MEX3B, CUL9, ABCA3, C2orf81, NR4A3, MXD4, GSTM2, NUTM2E, RGPD3, DNAI7, BEND6, ACTA2, ADGRB2, ATP8A1, COL19A1, FBN1, PPM1H, IRF7, ARSD, TESK2, PPM1L, TDRKH, UBE2D4, CEP68, H4C9, ZSCAN23, CRISPLD2, SBK1, NGFR, TMPRSS15, GPR146, TPPP, ATP2A3, MAP2, SH3BP2, H2BC12, EPHX1, FAM171B, PCDH19, IDH2, KLHL22, ACSBG1, TENT5A, CROT, BORCS8-MEF2B, PCBP3, MYO18B, RECK, PAG1, ELOVL4, GNAO1, NUTM2D, ADORA2A, UST, IL11RA, TRPC1, PRKCB, MMP16, TINCR, TMSB15A, CHST2, TPH2, BICDL1, KCNMB4, VASH1, ZFYVE1, GLRB, YPEL1, PRKAR2B, GLIPR2, ID2, ALDH6A1, MTHFR, ASB16, TMEM86A, MAFA, ACSF2, CCS, FAM222A, TP53TG3B, CXCL3, PGM2L1, H1-2, APLP1, HBE1, SLC2A13, MCRIP1, PCDH10, SCN3B, CXCL8, SATB1, CYP46A1, DCXR, CEP19, LAMB2, AHNAK2, STOX1, ADAM22, HTRA1, CTAGE4, EPHX2, PEG10, CACNA2D2, AKR1B15, CA13, CXXC5, UPK2, LYRM9, TENT5C, KIT, ENPP4, ABAT, ARHGAP4, ATF7IP2, AP1G2, PIP5K1B, BMP8B, PNRC1, CLEC11A, H3C14, PKD2, MSR1, CADM1, S1PR3, GALNT12, CGREF1, EGR1, RCBTB2, ATOSA, KSR2, NANOS1, BMP8A, ISYNA1, H2BC9, GLCCI1, CNTNAP2, SAT1, BAIAP3, ALDH1L1, H6PD, PRKACB, ZSWIM6, CAPN5, PEX39, TRIM62, PDE6D, PPP1R14C, LFNG, MAP1A, DHRS2, IDUA, EFR3B, SLC22A17, PCSK1N, PROX1, DHRS12, FOXO6, AHR, CLU, TTLL1, ARID5B, H3C10, TRIM6-TRIM34, LZTS3, GPC5, TLL2, EPS8, FERMT2, CYP7B1, ABCA5, SYNM, CNFN, FIG4, ROGDI, ZER1, H2BC21, SYT12, TAF12, SLC1A4, H2BC12L, ZC3H10, PCYOX1L, TMEM132B, TP53INP2, ITPR1, B3GALT1, EPHA6, EPHA7, CADM2, TIGD3, NEO1, ACER2, GRIK2, MCAM, SLC41A2, FGFR1, CEL, CYFIP2, KRCC1, SOWAHB, CLDN9, UNC13B, TM7SF2, FAM234A, ILDR1, DNM3, TSPAN33, SLC40A1, BSN, LYNX1, EFNB2, ABCA7, EML1, USP11, HCFC1R1, TST, POU3F3, HES6, NPNT, REEP1, MATN2, ELF3, GOLGA8O, ZNF837, NTN1, RALGAPA2, ADGRV1, GOLGA8K, TLL1, CDH23, ZDHHC11B, TRAPPC9, FYN, H2AC25, SORBS1, ATP1B2, INA, LRAT, SAMD4A, SLITRK3, SIPA1L2, SEMA6C, H2AC6, H2BC11, FGFR2, GRAMD2A, TMCC2, TJP3, LYPD6, SLC2A10, SEMA5A, MAPRE2, TMEM151A, DISP3, FOS, BCL6, ID1, ATG16L2, BBS1, CITED2, PHYH, SLC25A42, RGL1, DENND6B, TRIM36, HPCAL4, H2BC26, NUDT11, KCNC3, TMEM59L, ACBD7, ZNF80, DNAI3, RAB11FIP4, H4C8, SULT1A4, ENPP5, ALDH5A1, MMP11, ENTPD8, SLFN5, INKA2, MYLIP, SERPINB1, FGFR3, HEY2, GGT7, NCAM1, PBX1, SAMHD1, LHPP, STXBP1, SDC2, SIRT4, PKIB, H2AC13, MRC2, CREG1, ABTB2, TP53I3, CYB5D2, IFITM10, CDKL5, KIAA0513, GSTM3, TUBA1A, H3C8, BACE1, C1QL1, CCDC92, METTL25B, NUTM2A, FAT4, ASS1, MNMIP1, H2AJ, GSN, OR2B6, ALDH1A3, PLD1

Column: 12885_2022_9690_MOESM3_ESM.xlsx-HCC-1806-Unnamed_1
Genes (554): WNT10B, GPNMB, CISH, FST, MOK, COL9A2, LGALS9C, NAV3, NRP2, SLC35G1, GIPC3, GAL, CEACAM6, SACK1A, EMP1, ADRB2, HSD11B1, SOHLH2, ARL14EPL, SPRY4, SYT14, ITGB6, PDZD2, PHACTR3, ACTBL2, HTR7, GRPR, CEACAM5, KRT4, HS3ST1, SFXN4, HNMT, CCDC86, KRT23, CEACAM1, PGF, TMEM229B, MAGEA2B, ANKRD22, RTN4RL2, PEAR1, SMAGP, NKX2-4, C1QTNF6, KCNH2, HAS2, ANGPT1, SHISAL1, KLF11, CD68, SYDE1, EFHD2, LOX, THBD, SPTBN2, SYK, PDGFB, PORCN, C6, ZBTB2, B3GNT7, HHEX, IFI44, MUC16, THBS1, ERP27, MROH2B, LPAR1, CXCL10, GSDMC, DSG3, TGFA, ANO1, TM4SF1, TNFSF18, KRT5, REN, IKBKE, GOLGA7B, COL13A1, TMPRSS11E, DOK7, APOL6, KCNQ5, SERPINE1, BEND3, PAX7, F12, SLC45A3, IL31RA, FMNL1, ZBED2, CKMT1B, SPRR1B, VANGL2, CD274, CLPP, SERPINB7, ZPLD1, KYNU, MYEOV, BTN3A2, AKR1C2, PPARGC1B, FLT3LG, TMEM92, SOCS2, SREK1IP1, IL1RN, IL27RA, SIRPA, KRT34, INPP5D, GTF3C6, SPP1, PLAUR, ITGB2, MACROH2A2, IFITM2, CAPN8, SLC20A1, SAMD3, TMEM71, CSF1, ALDH3A1, CYB5R2, TENM2, DNAH10, TTC27, VEPH1, PARP3, KCNJ12, KRT17, SDR16C5, RIC3, GBP3, CYP2B6, ACP5, AEN, IL37, KRT81, TNFRSF10A, ANKRD65, HSD17B2, MTMR2, FRMD3, NDRG4, CNIH3, SERPINB2, MALL, GIMAP4, SLC6A15, INSYN2B, TRAPPC13, SRGN, GOLT1A, ELMO1, ASCL2, UGT1A1, PRSS23, SEMA4A, MISO1, ACSL5, IL33R, PTX3, PIGB, MRPL3, RGS7, ADTRP, SLC6A9, DGKG, ABCA10, GPR3, NCF2, SH2D5, KRT6A, PRDM13, FYB1, NCKAP5, AQP3, SIRPB1, PLCXD3, HDAC9, ARHGAP24, PTPRB, UFC1, P2RX5, AADAT, GAREM2, PDPN, GJB3, TMEM200A, PLD6, ADAMTS6, ADGRF4, DUSP4, F3, CYP27C1, SEMA3D, GPR87, PLAAT4, ADGRF1, HRCT1, STEAP1B, CSF2, MLKL, AADACL3, LTB, RIMS1, GPX2, FUT3, COL17A1, NOX4, NGF, RRS1, LAD1, LAMC2, GPRC5B, KRT14, CCN6, ST6GALNAC5, IL7R, ALPL, CCDC80, TGIF2-RAB5IF, TNS1, ANTXR2, GJB5, PCDHB6, IFIT2, TRIL, CDC42EP5, OAS1, FAM171A1, CFAP251, KISS1, NUAK1, IRAK1, DIPK1B, STEAP1, CCDC9B, ADCY7, MICAL2, EN2, FBXL13, FOSL1, GNAL, UNC13D, NR1D1, XDH, GPR39, HS3ST3A1, VNN1, GSAP, FRMD4A, IL40, NRG1, SHH, RIMBP2, CCNA1, HSPA6, CPED1, ESX1, IL1R2, OSCAR, FOXA2, ADRA1B, PCDHA13, TMC5, PTHLH, UPP1, TM4SF18, ESM1, STC2, MMP9, SLC10A4, WNT2B, KRT1, ALG14, INHBB, FAM131C, TLR4, KCNF1, NTSR1, WNT5B, SERPINF2, EPSTI1, DBNDD2, MCPH1, CLN3, PIWIL1, RIN2, OCIAD2, C16orf54, PADI1, DUSP2, ECM1, CYSRT1, ANKRD13B, METAP1D, KANK1, PLPP2, CMTM7, CLMP, SPOCK1, VSTM1, DSCAM, GALC, AMZ1, MMP1, ADAM19, HOXA11, ZMYND8, CFH, TRIB2, FGFBP1, WNT7A, PI3, GLIPR1, MATK, GALNT5, GDF15, NRP1, EDN1, SLITRK6, ERG, JADE2, RGCC, EMP3, FJX1, SYNDIG1, BATF3, CTSS, MYO7B, OAS3, ADRA1D, ETV4, ENG, SIK1, TMEM51, CEMIP, MICOS10-NBL1, VIT, ELFN2, LAPTM5, NEXN, PPIF, IGF2, SOX7, ELFN1, TLR3, LYPD3, TRIP6, CLCA2, MYRF, SLCO1B3, SELL, SLC7A11, PITPNM2, SH3TC2, RFTN1, TSPAN4, SHISA3, ZNF469, IL20RA, GLT8D2, EVA1A, ANXA10, ALPP, ROBO4, TRIB3, ARTN, TRIML2, TMEM156, KCTD15, IL1B, PIGK, LTBP2, ALPK3, SLC24A5, PON2, LMO2, APOBEC3C, SLC16A9, ANKRD1, HYI, NTM, NRROS, RHOBTB1, RPS6KL1, HMGA2, ABCC2, AK5, HEPHL1, RBM24, PRAME, KLK10, GREM1, TYW3, MACC1, TM4SF19, LIF, TNC, VEGFC, TFAP4, HKDC1, MGLL, POLR3G, LCK, STX19, OASL, MDFIC, KLK6, POPDC3, CIMIP2C, SERPINB13, BNC2, TRABD2A, SPHK1, CALML5, PALMD, ZNF532, CLEC2B, ITGBL1, TYRO3, BRIX1, MIX23, RIN3, CDH5, CACNG8, DEF6, PEMT, S100A2, LY6K, RGS14, RYR2, LHX9, APOBEC3G, RGS4, LAT2, ITPKB, TNFRSF8, ADAMTS1, BRSK1, ISG15, LRFN1, KRTAP2-3, TESMIN, C2CD2, OAS2, SLC7A2, KCNJ15, PIK3AP1, COQ3, TMC8, TMPRSS13, IFRD2, TOMM40L, IL23A, TRIM14, TSPAN18, MDFI, MYPN, BCAT1, ADAT2, VEGFA, DYSF, KCNMA1, IGFBP5, MVB12B, S100A3, MYC, C7, RNASE7, JPH2, SYTL3, TIMCC, PIK3C2G, NPAS2, MMP3, IL12A, DUSP9, HSF2BP, TIMP1, IL15RA, ALOXE3, ODAD2, HS6ST2, LRRC38, CMPK2, ABCC4, CLCF1, ADM2, ASPNAT, LRFN4, C1orf116, S1PR1, MYH15, SIGLEC15, NDUFC2-KCTD14, NALCN, RCAN1, FLI1, CCDC59, EGLN2, NAGPA, IL20RB, COA6, SLC19A1, ADORA2B, HK2, RAET1E, KRT16, PCDHA7, BDH2, NLRP3, TRPV2, GATB, SSTR5, ALPG, AMIGO2, RAB3IL1, KIAA1755, ALKBH8, TACO1, ANO7, VGLL1, ERAP2, ADAM8, LARS2, CSTA, NOG, IL6R, TDRD3, ZNF689, ADORA1, ANK2, E2F2, RASSF2, PDCD1LG2, NAGS, TRPM2, APBA2, IL1A, SLC12A8, WT1, INHBA, EVI2B, HAS3, STEAP3, ARHGAP25, ZNF618, ZNF32, MFAP5
